Paper: PMC8268646
Gene lists read by software from the paper's tables and supplementary files (Rummagene). Names were converted to human gene symbols, whatever the organism studied; row order is not kept.

Column: ijms-22-06740.nxml--IL-17_Subtype
Caption: the IL-17RA/IL-17RB complex [35]. To date, the receptor for IL-17D has not been elucidated (**Table 1**)  Overview of IL-17 subtypes with characteristic length, encoding genes, effect on other cells, and association with diseasesIL-17AIL-17FIL-17CIL-17E (IL-25)IL-17BIL-17D
Genes (5): IL17A, IL17B, IL17C, IL17D, IL17F
